Paper: PMC9597628
Source: Rummagene, which extracts columns of genes from supplementary tables. Genes are given as human symbols even where the study used another organism, and not in the table's order.

Column: DataSheet_1.docx-0-Marker; DataSheet_1.docx-2-Biomarker; DataSheet_1.docx-3-Biomarker; DataSheet_1.docx-4-Biomarker; DataSheet_1.docx-5-Biomarkers; and 2 more
Caption: their vendor information as well as dilution and antigen retrieval conditions, are summarized in **Supplementary Table 1**  Click here for additional data file
Genes (9): CD163 CD274 CD8A ENTPD1 ICOS IDO1 LAG3 NT5E TNFRSF4
